Gene lists read by software from the paper's tables and supplementary files (Rummagene). Names were converted to human gene symbols, whatever the organism studied; row order is not kept.

Genes (1922): AAK1, ABCA1, ABCA2, ABCA9, ABCB1, ABCC11, ABCC3, ABCC4, ABCD2, ABL2, ABLIM3, ABR, ABRACL, ABTB1, ACAP3, ACAT2, ACE, ACIN1, ACSL4, ACSS3, ACTA1, ACTC1, ACTN1, ACTN2, ACTN3, ACTR6, ACVR2B, ADAM12, ADAM20, ADAMTS1, ADAMTS10, ADAMTS12, ADAMTS14, ADAMTS15, ADAMTS2, ADAMTS4, ADAMTS5, ADAMTS6, ADAMTS9, ADCY7, ADGRF5, ADGRV1, ADH5, ADM5, ADNP, ADORA2A, AEBP1, AFF1, AFF4, AGAP1, AGO2, AGPAT4, AGR3, AGRN, AGTRAP, AHDC1, AHNAK, AHNAK2, AKAP11, AKAP13, AKR1B10, ALDH1A1, ALDH1L1, ALDOC, ALG1, ALG2, ALG8, ALKBH7, ALOX15B, ALPK3, AMBP, AMIGO2, AMPD2, AMY2B, AMZ2, ANAPC16, ANGPTL2, ANKFY1, ANKH, ANKMY2, ANKRD11, ANKRD17, ANKRD36, ANKRD36B, ANKRD46, ANKRD52, ANKS6, ANO1, ANO8, ANO9, ANP32B, ANTXR1, ANXA7, AP1G2, AP1S1, AP2A2, AP2B1, APBB2, APOBEC3B, AQP1, ARAP2, ARFGEF3, ARGLU1, ARHGAP1, ARHGAP12, ARHGAP18, ARHGAP23, ARHGAP26, ARHGAP32, ARHGAP40, ARHGDIA, ARHGEF17, ARHGEF4, ARID1A, ARID1B, ARID4B, ARIH1, ARL4A, ARL4C, ARL5B, ARL6IP5, ARMCX4, ARRB2, ARRDC4, ASAP1, ASF1A, ASH2L, ASIC1, ASIC3, ASNS, ASS1, ASXL2, ATAD1, ATAD3B, ATF7, ATG16L2, ATIC, ATL3, ATN1, ATP11A, ATP13A1, ATP13A4, ATP1A1, ATP1A2, ATP2A1, ATP2A2, ATP2B1, ATP5F1A, ATP5F1C, ATP5IF1, ATP5MF, ATP5MJ, ATP5MK, ATP5PB, ATP5PD, ATP5PF, ATP5PO, ATP6V0E1, ATP6V0E2, ATP6V1E1, ATPSCKMT, ATRAID, ATRIP, ATRNL1, ATXN1, ATXN2L, AURKA, AUTS2, AXL, B2M, B4GALT1, BABAM1, BAD, BAIAP2L1, BAMBI, BAZ2A, BBLN, BCAR1, BCAT2, BCL10, BCL9, BCL9L, BEND3, BET1, BFAR, BGN, BHLHE22, BHLHE40, BICC1, BICDL1, BICRA, BIK, BIRC2, BIRC5, BLNK, BLOC1S2, BLOC1S6, BLVRB, BMP1, BMP5, BMP6, BMP8A, BMP8B, BMPER, BMPR2, BNC2, BNIP1, BNIP3, BNIP3L, BOD1L1, BOP1, BORCS6, BPNT1, BRD3, BRD4, BRD8, BRINP3, BROX, BRPF3, BTBD9, BTF3L4, BTG2, BUB1B, C14orf119, C17orf78, C1R, C1orf52, C2CD3, C2CD4A, C2orf68, C3, C5orf63, C6orf120, C6orf132, C6orf141, C8orf76, CA12, CA3, CA5B, CACNA1A, CACNA1C, CACNA1G, CACNA1I, CACNA1S, CACNB3, CAD, CAMP, CAPG, CAPN8, CAPZA2, CARD19, CASP2, CASQ1, CAV1, CAVIN1, CAVIN3, CBX5, CBX8, CCDC120, CCDC14, CCDC159, CCDC160, CCDC167, CCDC17, CCDC186, CCDC51, CCDC6, CCDC78, CCDC80, CCDC86, CCDC88A, CCN2, CCNB1, CCNB2, CCNG1, CCNL2, CD24, CD44, CDC123, CDC25C, CDC40, CDC42BPB, CDC42BPG, CDCA5, CDCA7, CDCA8, CDCP1, CDH11, CDK11B, CDK5, CDK5RAP3, CDK6, CDKN1B, CDO1, CDT1, CEACAM6, CEBPD, CELF2, CELSR2, CEMIP, CENPW, CEP170B, CEP20, CEP57L1, CERK, CERS4, CETN2, CETN3, CFAP73, CFDP1, CHAC1, CHAF1A, CHAMP1, CHCHD1, CHCHD2, CHD3, CHD7, CHEK2, CHERP, CHLSN, CHML, CHMP5, CHN1, CHRNB2, CHST11, CHST3, CIAO2A, CIC, CKM, CKS1B, CKS2, CLCA2, CLDN20, CLDN4, CLEC16A, CLK2, CLMN, CLMP, CLSPN, CLSTN1, CLUH, CMIP, CNIH4, CNNM1, CNNM3, CNOT6, CNOT6L, COA3, COA5, COA8, COBL, COL10A1, COL12A1, COL16A1, COL18A1, COL1A1, COL1A2, COL28A1, COL3A1, COL4A1, COL4A5, COL5A1, COL5A2, COL6A2, COL6A3, COL7A1, COL8A1, COLEC12, COMMD2, COMMD5, COPS5, COPS9, COPZ1, COQ10B, COQ5, CORO1C, COX11, COX14, COX16, COX4I1, COX5B, COX6A1, COX6B1, COX6C, COX7A2L, COX7B, COX7C, COX8A, COXFA4, COXFA4L2, CPEB2, CPSF1, CPSF7, CPVL, CPXM1, CRABP2, CRACR2A, CREB3L2, CREB5, CREBBP, CRLF1, CRTC1, CRY1, CRYAB, CRYZ, CSAD, CSF1R, CSNK1D, CSPG5, CST4, CSTF1, CTDNEP1, CTDSP2, CTPS1, CTSD, CTSH, CTSK, CTSL, CUL7, CUX1, CWF19L1, CXCL16, CXCR4, CXXC4, CYB5R4, CYBA, CYGB, CYP2S1, CYP3A5, CYTH3, DAB2, DAB2IP, DAD1, DAG1, DAPP1, DCAF11, DCAF12, DCDC2B, DCHS1, DCLK2, DCPH1, DDC, DDHD1, DDI2, DDIT3, DDIT4, DDOST, DDR2, DDX11, DDX42, DDX5, DEDD2, DEF6, DEFB1, DEMA1, DENND4A, DENND4B, DENND6A, DEPDC1, DEPP1, DES, DGCR6L, DGCR8, DGKA, DGUOK, DHX33, DHX36, DHX40, DIAPH1, DICER1, DIO1, DIP2A, DIP2C, DKK1, DKK2, DLG4, DLGAP4, DLGAP5, DLK1, DLL4, DLX3, DMRTA1, DNAAF3, DNAJB1, DNAJC19, DNAJC28, DNAJC8, DNASE2, DNER, DNHD1, DNM1, DNM3, DNMT3A, DNPH1, DNTTIP2, DOCK11, DOCK5, DOCK6, DOCK9, DPCD, DPH7, DPP4, DPT, DSEL, DSG2, DST, DTL, DTNA, DTX2, DTX3L, DUOX1, DUSP1, DUSP4, DUSP6, DYNC1H1, E2F2, E2F3, EBF1, EBF4, EBP, EDEM1, EDN1, EDNRB, EEF1B2, EEFSEC, EEIG1, EFEMP1, EFEMP2, EFHD1, EFNA1, EFNA5, EFNB2, EFR3A, EHBP1L1, EHD2, EIF1, EIF3E, EIF3F, EIF4EBP1, EIF4G3, ELK3, ELK4, ELP6, EMC4, EML5, EMP1, EMSY, EN2, ENC1, ENO2, ENO3, ENPP2, ENPP4, EP300, EP400, EPAS1, EPB41L4A, EPC1, EPC2, EPHB3, EPM2A, EPS8L2, ERAP1, ERBB4, ERC1, ERLEC1, ERRFI1, ESRP2, ETFRF1, EVI2A, EXOC6B, EXT1, F13A1, F3, F5, FA2H, FADS1, FAM120A, FAM120C, FAM13A, FAM171B, FAM193A, FAM193B, FAM204A, FAM220A, FAM222A, FAM32A, FANCA, FANCC, FAP, FASN, FAT1, FBLN2, FBLN7, FBN1, FBRS, FBRSL1, FBXL19, FBXL6, FBXO11, FBXO16, FBXO2, FBXO28, FBXO38, FDFT1, FDX2, FERMT1, FGF12, FGFR1, FGL2, FHDC1, FHIP2B, FHL1, FHOD1, FIBIN, FIS1, FKBP14, FKBP8, FLNA, FLNC, FLVCR2, FMNL2, FMNL3, FMOD, FMR1, FN1, FN3KRP, FOSB, FOXC1, FOXN2, FOXP4, FRRS1, FRYL, FRZB, FSIP1, FSIP2, FST, FSTL1, FTL, FUS, FUT1, FYRD1, FZD1, FZD2, G2E3, GADD45B, GADD45G, GALK2, GALNT10, GALNT16, GALNT17, GALNT4, GAREM1, GAS1, GAS6, GAS7, GATAD2B, GATD3, GBF1, GCAT, GCHFR, GCN1, GCNT1, GCNT2, GCSAM, GDA, GDF15, GDPD1, GEM, GEMIN4, GET1, GFPT2, GFRA1, GFRA2, GGA2, GGH, GHITM, GINM1, GJA1, GLB1L2, GLI3, GLMP, GLP1R, GLRX3, GLUL, GLYATL1, GLYATL2, GMEB2, GMPR2, GNA12, GNB1, GNE, GNPAT, GNPDA1, GOLGA8A, GOLGA8B, GOLM2, GPC1, GPC3, GPHN, GPM6B, GPN1, GPR153, GPR183, GPR21, GPRC5A, GPRC5B, GPRIN1, GPX3, GPX4, GRAMD1A, GRAMD1B, GRAMD2A, GREM1, GRIA4, GRIK3, GRIN1, GRPEL2, GSK3B, GSN, GSTM5, GSTZ1, GTF2B, GTF2E1, GTF3C6, GTPBP1, GUK1, H2AC20, H2AJ, H3C13, H4C11, H4C16, HAGH, HAL, HAP1, HAX1, HCFC1, HDAC10, HDIP1, HECTD3, HECTD4, HELZ2, HERC2, HES1, HEY2, HGSNAT, HIC1, HID1, HINT1, HINT2, HINT3, HIPK1, HIPK2, HIVEP1, HIVEP2, HK2, HLCS, HMGB2, HMGCL, HMGCR, HMGN1, HMMR, HMOX1, HNRNPA0, HNRNPA3, HNRNPD, HNRNPH3, HNRNPU, HOOK3, HOXB13, HOXB7, HOXB9, HR, HSD17B4, HSD17B7, HSDL2, HSPA13, HSPA14, HSPG2, HTR2B, HTRA3, HTT, HUWE1, ICAM3, ID2, ID3, IDH1, IDI1, IFFO1, IFI27, IFI30, IFNAR1, IGF2R, IGFBP4, IGFBP7, IGIP, IKBKB, IKZF3, IL11RA, IL17RC, IL1RAPL2, ILF3, INF2, INHBA, INIP, INO80, INO80D, INPP4B, INSR, INSYN1, INTS6L, IPO4, IQGAP3, IQSEC1, IQSEC2, IRS2, ISCA2, ISLR, ITGA5, ITGA7, ITGAE, ITGB3BP, ITGB4, ITGB5, ITGBL1, ITPKB, ITPR3, JAK2, JPH1, JUN, JUND, JUP, KALRN, KAT2B, KATNAL2, KATNIP, KAZN, KCND2, KCNH2, KCNJ12, KCNJ13, KCNJ3, KCNK1, KCNK3, KCTD12, KDM4B, KDM6B, KGD4, KHDRBS1, KHSRP, KIAA1217, KIAA1549, KIAA1671, KIF13B, KIF26B, KIFAP3, KIFC2, KIFC3, KIRREL1, KLF11, KLF9, KLHDC3, KMT2A, KMT2C, KNSTRN, KPNA1, KRT80, KRT81, KYNU, LAMA2, LAMA4, LAMA5, LAMB2, LAMB3, LAMC1, LAMTOR4, LARP1, LARP4B, LASP1NB, LCOR, LCT, LDHB, LENG8, LGI2, LHFPL6, LIN9, LIPA, LIX1L, LMBRD1, LMF2, LMO7, LONRF2, LOXL1, LPAR1, LPL, LPP, LRATD2, LRP1, LRP4, LRRC40, LRRTM2, LSM3, LTA4H, LTB4R, LTBP4, LUC7L, LUC7L3, LURAP1L, LYRM4, LYZ, LZIC, LZTR1, MAB21L2, MACF1, MAD2L1BP, MAF, MAFB, MAMDC4, MAML1, MAN2A2, MAP1B, MAP2K3, MAP3K2, MAP3K6, MAP4, MAPK1IP1L, MARK4, MASP2, MAST2, MAT2A, MBD5, MBD6, MBTPS2, MC1R, MCM2, MCM4, MCM6, MCM9, MCTP1, MDK, MDM4, MDN1, MECP2, MED12, MED14, MED15, MED30, MEDAG, MEGF6, MFAP4, MGLL, MGST3, MICAL2, MICAL3, MICALL2, MICU1, MIDEAS, MIDN, MIEN1, MINK1, MIX23, MLXIP, MMADHC, MME, MMP14, MMP19, MMP2, MMS22L, MNAT1, MNT, MNX1, MOB1B, MORC2, MORC4, MORN2, MPP7, MPRIP, MPST, MRAP2, MRC2, MRGBP, MROH1, MROH6, MRPL11, MRPL13, MRPL3, MRPL30, MRPL32, MRPL40, MRPL47, MRPL48, MRPL50, MRPL51, MRPL53, MRPL57, MRPL9, MRPS10, MRPS14, MRPS18C, MRPS22, MRPS23, MRPS33, MRPS7, MRTFA, MRTFB, MSH6, MSMO1, MSN, MST1R, MT1X, MT2A, MTCL2, MTFR1, MTX3, MUC2, MUC5B, MUC6, MXRA5, MXRA8, MYADM, MYBPC2, MYC, MYCBP2, MYCN, MYDGF, MYH1, MYH13, MYH14, MYH2, MYH3, MYH4, MYH7B, MYH8, MYH9, MYL1, MYL11, MYL6B, MYL9, MYLIP, MYO1C, MYO1D, MYO5A, MYO7A, MYO9B, MYOF, MYORG, MYOZ1, MYSM1, MZT2A, MZT2B, NAA60, NABP2, NAF1, NARF, NAT1, NAV1, NAV2, NAV3, NBEAL2, NBPF10, NCAM1, NCAPD3, NCKIPSD, NCOA6, NCOR2, NDC80, NDRG1, NDRG2, NDUFA1, NDUFA13, NDUFA2, NDUFA3, NDUFA5, NDUFA7, NDUFAF1, NDUFAF6, NDUFB1, NDUFB10, NDUFB11, NDUFB2, NDUFB3, NDUFB4, NDUFB5, NDUFB7, NDUFB9, NDUFS3, NDUFS4, NDUFS5, NDUFS7, NEB, NEDD4L, NEDD8, NEDD9, NEK2, NEK9, NEO1, NF1, NFAT5, NFATC3, NFE2L3, NFIB, NFIC, NFIX, NFKB2, NFS1, NHSL3, NID1, NID2, NIPBL, NIPSNAP1, NIPSNAP2, NKPD1, NOL6, NOM1, NOSIP, NOVA1, NOXA1, NPDC1, NPM2, NPR2, NPR3, NPTXR, NPW, NQO1, NQO2, NR1D1, NR1D2, NR2C2, NR3C1, NRBP2, NRG4, NRN1, NRP1, NRP2, NSA2, NSG1, NSMCE1, NSMCE2, NSMF, NT5DC3, NUAK1, NUDCD2, NUDT14, NUDT8, NUF2, NUP210, NUP214, NUPR1, NUSAP1, NXN, OBP2B, ODC1, OGA, OGN, OIP5, OLFML2B, OPRD1, ORMDL3, OSBPL10, OSR2, OSTM1, OTOP3, OVOL2, P2RY2, P4HA1, P4HA3, PABIR2, PABPC1, PABPC1L, PABPC3, PABPC4, PACS1, PAFAH1B2, PAK2, PALLD, PAM, PAN3, PARD6B, PARK7, PARM1, PARPBP, PBK, PBXIP1, PCBP1, PCBP2, PCCB, PCDH11X, PCDH7, PCDHGC3, PCGF1, PCK1, PCLO, PCOLCE, PCSK1N, PCTP, PDE1A, PDE1B, PDE2A, PDGFRA, PDGFRB, PDGFRL, PDHB, PDHX, PDIA6, PDK4, PDLIM1, PDPK1, PDZD8, PDZRN3, PEA15, PEG10, PELI2, PELP1, PEPD, PER1, PEX11A, PEX6, PFAS, PFDN4, PFKFB4, PGAM1, PGK1, PGM5, PGPEP1, PHACTR4, PHF12, PHLDA1, PHLPP1, PI4KA, PICALM, PIEZO1, PIEZO2, PIGK, PIK3C2B, PIK3CB, PIK3R1, PIK3R3, PIK3R5, PILRB, PIM1, PIMREG, PIP5K1C, PITPNM2, PITX1, PKD2, PKP2, PLAAT3, PLAGL2, PLB1, PLBD1, PLCB4, PLCG1, PLCL1, PLCL2, PLEC, PLEK, PLEK2, PLEKHB1, PLEKHF2, PLEKHG4B, PLEKHH1, PLIN1, PLK2, PLXDC1, PLXNA2, PLXNA3, PLXNB1, PLXNB2, PLXNB3, PMEPA1, PMF1, PMS2, PNISR, PNMA1, PNN, PNPLA2, PNPLA3, PNRC2, PODXL, POGZ, POLA2, POLB, POLD1, POLE, POLQ, POLR1A, POLR2A, POLR2G, POLR2K, POM121, POM121C, POP1, POSTN, POTEE, POU2AF3, PPA1, PPARA, PPARG, PPFIA2, PPFIBP1, PPIL3, PPM1K, PPP1R13L, PPP1R1B, PPP1R21, PPP1R3C, PPP1R3D, PPP2R2A, PPP3CB, PPP3R1, PPP4R2, PPRC1, PRAG1, PRDX1, PRDX5, PREP, PRH2, PRIMA1, PRKAA2, PRKACA, PRKCA, PRKCB, PRKDC, PRNP, PRODH, PROSER1, PROX2, PRPF40B, PRPF8, PRR12, PRR13, PRRC2A, PRRC2C, PRRX1, PRXL2A, PSCA, PSENEN, PSMA2, PSMA4, PSMA6, PSMB3, PSMB4, PSMC2, PSMC6, PSMD10, PSME4, PSPH, PTBP1, PTGS1, PTP4A1, PTPN12, PTPN14, PTPN21, PTPN23, PTPN5, PTPRF, PTPRG, PTRHD1, PTTG1, PUM2, PURA, PWWP3B, PXDC1, PXN, PYGL, PYGM, QKI, QPRT, R3HDM2, RAB11B, RAB14, RAB17, RAB23, RAB31, RAB6D, RAB7A, RABAC1, RAD9A, RAI1, RALGAPA2, RALGAPB, RANBP10, RAP2C, RAPGEF3, RASA3, RASD1, RASGRP1, RASL10B, RAVER1, RBBP6, RBFOX2, RBIS, RBM14, RBM5, RBM6, RBMS2, RBX1, RCBTB2, RECQL4, RECQL5, REG4, RELB, RELCH, RERE, RFX5, RGL1, RGS16, RHOB, RHOBTB2, RHPN1, RIDA, RIPOR3, RMI1, RMI2, RNASE2, RNASE4, RNF145, RNF157, RNF181, RNF187, RNF19B, RNF213, RNF223, RNF38, RNF44, RNF7, RNPEPL1, ROCK2, RPA1, RPA3, RPL10L, RPL12, RPL18, RPL23, RPL26, RPL29, RPL30, RPL35A, RPL37, RPL38, RPL39, RPL4, RPRD2, RPS11, RPS13, RPS15A, RPS20, RPS24, RPS25, RPS27, RPS27L, RPS29, RPS6KB2, RPS7, RPSA, RPTOR, RRM2, RSL1D1, RSL24D1, RTF2, RUNX1T1, RUSC2, RYR1, RYR3, SAA1, SACK1D, SACS, SAFB, SAMD4A, SAMTOR, SARNP, SATB2, SCAF4, SCAMP4, SCARF2, SCFD1, SCN9A, SCOC, SCP2, SDHB, SDHD, SDR16C5, SEC11C, SEC16A, SEC22A, SEC22B, SEC23A, SEC24B, SEC61G, SEC63, SELENOH, SEMA3A, SEMA3B, SEMA6D, SERP1, SERTAD3, SETD1A, SETD1B, SETD5, SF1, SF3A1, SF3A2, SF3B5, SF3B6, SFRP2, SFRP4, SGSM3, SH3D19, SH3PXD2A, SHANK2, SHB, SHKBP1, SHMT2, SHOX2, SHTN1, SIK2, SIK3, SIM2, SIN3A, SIPA1L1, SIPA1L3, SKA2, SKI, SLC12A4, SLC15A2, SLC17A5, SLC19A2, SLC1A3, SLC22A23, SLC23A2, SLC25A25, SLC26A6, SLC2A14, SLC35A3, SLC35B1, SLC38A2, SLC4A11, SLC50A1, SLC6A11, SLC71A2, SLC7A1, SLC7A11, SLC7A6, SLC9A1, SLC9A3, SLC9C1, SLIT3, SLITRK6, SMAD1, SMAD3, SMARCA1, SMARCA4, SMC1A, SMG1, SMG6, SMG7, SMG8, SMIM11, SMIM3, SMIM5, SMIM7, SMUG1, SNAPC3, SNAPC4, SNN, SNRNP200, SNRNP25, SNRPD2, SNRPE, SNRPG, SNX16, SNX29, SOCS3, SOD1, SON, SORBS1, SOX12, SOX6, SP2, SPARC, SPARCL1, SPATA31G1, SPEN, SPI1, SPIN4, SPIRE2, SPOCK3, SPON1, SPOP, SPRTN, SPRY1, SPRY4, SPRYD3, SPTAN1, SQLE, SRCAP, SRCIN1, SRP14, SRP9, SRPRA, SRPX, SRPX2, SRRM1, SRRM2, SRSF5, SSH2, SSR2, STAB1, STAC2, STAP2, STARD4, STARD8, STAT5A, STAU1, STC2, STEAP4, STEEP1, STK26, STN1, STX16, SULF1, SUMO1, SUPT4H1, SUSD3, SUSD6, SUZ12, SVEP1, SYMPK, SYNE2, SYNM, SYNPO2L, SYTL5, SZT2, TAB2, TACC1, TACC3, TAF13, TAF15, TAF1A, TAF4, TANC1, TANC2, TARDBP, TARS1, TATDN1, TBC1D31, TBC1D4, TBK1, TBX15, TCAF1, TCEA1, TCF4, TCF7L1, TCF7L2, TCIRG1, TCN1, TCOF1, TEAD1, TECPR2, TEF, TELO2, TENT5A, TEP1, TET3, TFEB, TFF1, TGFB2, TGFBR2, TGIF1, TGM2, THADA, THAP1, THAP12, THAP5, THAP6, THBS2, THBS3, THBS4, THRA, THSD4, THUMPD1, THYN1, TIAL1, TIE1, TIGD6, TIMELESS, TIMM17B, TIMMDC1, TIMP2, TIPARP, TJP1, TLK1, TLN1, TM7SF2, TM9SF4, TMA7, TMCO1, TMED2, TMEFF2, TMEM126A, TMEM126B, TMEM131, TMEM14B, TMEM205, TMEM219, TMEM256, TMEM258, TMEM41B, TMEM59, TMEM63A, TMEM63C, TMEM86B, TMEM9, TMSB10, TMSB4X, TMT1A, TMTC3, TNFAIP3, TNFRSF11B, TNFRSF18, TNNC2, TNNI2, TNNT3, TNPO2, TNRC18, TNRC6A, TNS1, TNS2, TNS4, TOM1, TOM1L2, TOMM7, TONSL, TOP1, TOP3A, TP53I11, TPCN1, TPM2, TPMT, TPP1, TPPP3, TPRG1L, TPRKB, TPT1, TRAM2, TRAPPC10, TRAPPC4, TRAPPC5, TRAPPC9, TRIL, TRIM14, TRIM25, TRIM29, TRIM38, TRIM59, TRIM66, TRMT112, TRRAP, TRUB1, TSC2, TSFM, TSHZ3, TSPAN12, TSPAN14, TSPAN6, TSPAN7, TTC28, TTC33, TTC7A, TTK, TTN, TUB, TUBA4A, TUBB4A, TUBB4B, TUBD1, TUBGCP6, TVP23B, TXN, UBALD2, UBAP2L, UBE2B, UBE2K, UBE2T, UBL5, UBLCP1, UBN2, UBP1, UBQLN2, UBR4, UBXN1, UCP2, UHRF1, ULBP2, ULK1, ULK2, UNC119B, UNC50, UPF1, UPP1, UQCR11, UQCRB, UQCRC2, UQCRH, UQCRHL, URB1, USB1, USP14, USP18, USP21, USP31, USP4, USP9Y, UTP4, UXT, VAMP1, VAMP8, VAPB, VAV2, VAV3, VCAN, VCL, VIM, VMP1, VOPP1, VPS13B, VPS50, VSIG2, WASF2, WDFY3, WDR26, WDR89, WDR90, WDR97, WEE1, WNK1, WNK2, WNK4, WNT7B, WSB1, WWC2, WWC3, WWOX, WWP1, XAB2, XBP1, XDH, XPO6, XYLB, YBX3, YIF1B, YIPF1, YIPF2, YLPM1, YPEL3, ZBTB16, ZBTB20, ZBTB6, ZBTB7A, ZC3H7A, ZCCHC14, ZCCHC17, ZCRB1, ZDHHC14, ZDHHC23, ZDHHC4, ZEB2, ZFAND3, ZFC3H1, ZFHX3, ZFHX4, ZFP14, ZFP30, ZFP64, ZHX3, ZKSCAN8, ZMIZ1, ZMIZ2, ZNF117, ZNF124, ZNF189, ZNF202, ZNF260, ZNF267, ZNF28, ZNF286A, ZNF326, ZNF35, ZNF367, ZNF429, ZNF436, ZNF483, ZNF484, ZNF490, ZNF512B, ZNF518B, ZNF519, ZNF525, ZNF567, ZNF570, ZNF585A, ZNF613, ZNF615, ZNF649, ZNF652, ZNF669, ZNF675, ZNF692, ZNF697, ZNF700, ZNF766, ZNF780A, ZNF816, ZNF91, ZNHIT3, ZRANB2, ZSCAN20, ZSWIM8, ZXDB, ZXDC, ZYX, ZZEF1
Column: pnas.1717800115.sd01.xlsx-Lapatinib_vs_Vehicle-Genes

Genes (493): ABCC5, ABCD3, ACADSB, ACIN1, ACSS2, ACTA1, ACTA2, ACTC1, ACTG2, ACTN2, ACTN3, ADAM32, ADAMTS4, ADAMTSL1, ADAR, ADRM1, AFDN, AGA, AK4, ALDH4A1, AMDHD2, AMOTL1, AMOTL2, ANGPTL2, ANGPTL4, ANK3, ANKRD1, ANXA11, ANXA6, AP1AR, AP5Z1, APOLD1, ARHGAP11B, ARHGAP18, ARHGAP21, ARHGAP5, ARHGEF25, ARID5B, ARMCX2, ARRDC1, ARRDC3, ATP1A2, ATP2A1, ATP2A3, ATP2B4, AZGP1, B3GNT8, BAALC, BAHCC1, BASP1, BAZ2B, BCAM, BCAS3, BDH2, BEND4, BET1, BICC1, BLOC1S6, BMP3, BMP7, BMPER, BRINP3, C3, C8orf82, CA3, CAB39L, CACNA1S, CACNG4, CALML3, CAPG, CAPN3, CASQ1, CAV2, CCDC47, CCDC88A, CCN1, CCN5, CCNE2, CCNG1, CD164, CDH11, CDH5, CELSR1, CENPQ, CEP76, CHN1, CHN2, CIAO2A, CKM, CLASP1, CLDN8, CLGN, CLU, CNST, COL12A1, COL16A1, COL1A1, COL1A2, COL6A2, COL6A3, COLEC12, COPS2, COX6C, COX7A2L, COXFA4, CPD, CPNE4, CPS1, CREB5, CSTA, CTNNBIP1, CTNND1, CTSK, CTSV, DCAF6, DDX17, DEGS1, DES, DHFR, DIO2, DLG4, DNAH8, DNAJC10, DNAJC3, DPP4, DPT, DPYSL5, DTNA, DTX4, DUSP10, DUSP16, DUSP3, DYNC1H1, ECH1, EEF1A2, EEF1AKMT2, EEF1B2, EEF1E1, EFNA3, EGLN3, EHBP1L1, EHF, EIF3E, EIF5AL1, ELOVL6, ENO3, ENPP4, EPB41L3, EPHB3, EPN1, ESYT1, EXOSC10, EXT2, F13A1, FAM162A, FAM3D, FASN, FBXO4, FBXO7, FFAR4, FGF1, FGGY, FHL1, FIBIN, FLNC, FMNL2, FN1, FNBP1L, FOXD2, FOXK1, FREM2, FRZB, FZD2, GALNT17, GALNTL6, GAS7, GASK1B, GATM, GDI1, GJA1, GLP1R, GM2A, GNA14, GPC6, GPR146, GPR160, GPR176, GRAMD1B, GRAMD1C, GRB7, GREM1, GUCY2D, H1-2, H1-4, H2AC16, H2AC17, H2BC12, H2BC14, H2BC18, H3-4, H4C13, H4C9, HDAC3, HDGFL2, HECW1, HECW2, HELLS, HES4, HIGD1A, HIVEP1, HK3, HLA-B, HOXB13, HR, HSP90B1, HSPA2, HSPA5, HSPB1, HSPE1, IGF2R, IGFBP3, IMPACT, INHBA, INTS1, IQGAP3, JMJD7, JUN, JUND, KIDINS220, KIF23, KIF26B, KIRREL1, KLF11, KRT18, KRT2, KRT7, KRT83, KYAT3, LAMC1, LAPTM4A, LDAF1, LGALS1, LIN7A, LIX1L, LONRF3, LPAR1, LRCH1, LRFN1, LRP1, LRP2, LRP8, LRRC20, LRRK2, LUZP1, MAGT1, MAN1A1, MANF, MAOA, MAPK3, MAPK8IP1, MBOAT7, MCAM, METTL18, MEX3D, MGLL, MGST2, MICAL2, MMP14, MOCS2, MPZL2, MRTFB, MT1X, MUC2, MUC5B, MUCL1, MYBPC2, MYCBP2, MYH1, MYH13, MYH2, MYH4, MYH8, MYL1, MYL11, MYL9, MYO9A, NADSYN1, NAP1L1, NAPA, NAV3, NCAM1, NDUFV3, NEB, NEDD4L, NIPAL1, NME1, NRG1, NRN1, NT5C3A, NUDCD2, NUDT15, NUPR1, NXN, OAS2, OLFML2B, ONECUT2, OSTC, PABPC3, PACS2, PAIP2, PARP12, PCDHA12, PCDHB9, PCK1, PCNP, PCTP, PDIA3, PDK1, PDK4, PEX2, PGM5, PGRMC1, PHLDB2, PHLPP2, PIGT, PLAAT3, PLK2, PLPPR4, PMAIP1, PNN, POSTN, PPEF1, PPFIA2, PPIB, PPP1R12B, PPP1R35, PPP2R5B, PRDX4, PRKD1, PRKDC, PRPS2, PRRX1, PSMA2, PTHLH, PTN, PTPRG, PYGM, RAB32, RAC1, RALGAPA2, RASSF2, RBM15, RBM20, RBM3, RBM38, RCN2, RERG, RFK, RHOBTB1, RMC1, RMDN1, RNASE2, RNASE4, RNF40, ROGDI, ROR2, RPL13A, RPL22L1, RPL26, RPL31, RPL34, RPL38, RPL5, RPL7A, RPL9, RPS10, RPS29, RPS3A, RSAD2, RSL24D1, S100A16, SAA1, SAMD13, SCGB2A1, SCGB2A2, SCGN, SCOC, SCRIB, SDHAF4, SEC11A, SEMA3A, SEZ6L2, SFRP4, SHC2, SHLD2, SLC17A5, SLC1A3, SLC26A2, SLC2A1, SLC35A1, SLC39A8, SLC44A1, SLC4A10, SLC52A3, SLC5A3, SLC7A5, SNX14, SOSTDC1, SPCS3, SPNS2, SPOCK3, SPTBN1, SREBF1, STAT2, STIP1, STK36, SYT1, TAGLN, TBCK, TCF4, TEF, TENM2, TFAP2C, TFF1, THBS1, THBS2, TIMP3, TLCD2, TM9SF3, TMED1, TMED3, TMEFF2, TMEM123, TMEM141, TMEM175, TMEM176A, TMEM256, TMEM263, TMEM38B, TMEM50B, TMEM8B, TMT1A, TMX1, TNNC2, TNNI2, TNNT3, TNS3, TOMM20, TPD52, TPPP3, TRAM2, TRAPPC10, TRIM24, TRIM45, TRPC6, TSPAN12, TSPAN13, TSPAN8, TTN, TUBA1A, TYRO3, UBA1, UGT2B11, UNC5A, UQCC4, UTRN, VAT1, VAV3, VIM, VIT, VPS13B, WDFY3, WNK2, WNT10B, WNT2, WNT8B, XBP1, XKRX, XRCC1, YEATS4, YIPF5, ZBTB10, ZBTB16, ZC3HAV1, ZFHX4, ZNF221, ZNF407, ZNF441, ZNF503, ZNF587, ZNF74, ZNF813, ZNHIT2
Column: pnas.1717800115.sd02.xlsx-Tat-Beclin_1_vs_Tat-Scrambled-Genes

Genes (989): ABCA1, ABCC11, ABCC3, ACADSB, ACADVL, ACAP3, ACP3, ACSL4, ACTA2, ACTG2, ACTN2, ADAM12, ADAMTS1, ADAMTS12, ADAMTS14, ADAMTS15, ADAMTS2, ADAMTS4, ADCK5, ADGRL3, ADGRV1, ADISSP, ADORA2A, AEBP1, AFAP1, AGRN, AKAP9, AKR1C1, ALDH16A1, ALDH1A3, ALS2, AMBP, AMOTL2, AMPD2, ANGPT1, ANGPTL2, ANK2, ANK3, ANKH, ANKMY2, ANKRD30A, ANKRD52, ANKS1A, ANO1, ANTXR1, ANXA1, AP3D1, AQP1, ARAP3, ARFGEF3, ARHGDIA, ARHGEF16, ARHGEF17, ARHGEF18, ARHGEF25, ARHGEF38, ARID5B, ARL4A, ARL5B, ARL6IP5, ARMCX5-GPRASP2, ARPC1B, ARRDC3, ASAP1, ASF1A, ASF1B, ASNS, ASS1, ATAD1, ATAD3B, ATP11A, ATP13A1, ATP2B4, ATRAID, ATRNL1, ATXN2L, AXIN1, AXL, B3GALNT1, B3GNT3, B4GALNT2, BAIAP2L1, BAMBI, BAZ2B, BBS9, BBX, BCAM, BCAS3, BCL9L, BEND4, BEX2, BGN, BHLHE22, BHLHE40, BICC1, BIRC2, BMP1, BNC2, BNIP3L, BOP1, BPNT1, BRAT1, BRD4, BRINP2, BRINP3, BUB1, C16orf54, C1QBP, C2CD4A, C2CD4B, C2orf68, C2orf72, C3orf62, C6orf120, C6orf132, C6orf141, C6orf52, CA5B, CACNA1C, CACNA1G, CACNB3, CAD, CADPS2, CAMK2N1, CAPG, CARM1, CASP3, CAV1, CAVIN1, CAVIN3, CCDC191, CCDC88A, CCN2, CCNB1, CD82, CDC25C, CDC40, CDC42BPG, CDC45, CDCA2, CDCA5, CDCA7, CDH11, CDK5, CDK6, CDKL4, CDT1, CEACAM6, CEBPA, CENPE, CENPI, CEP120, CEP170, CEP170B, CEP290, CEP57L1, CERK, CFAP73, CGNL1, CHAC1, CHAF1A, CHD3, CHML, CHN1, CHRD, CHTF18, CIC, CIRSR, CKAP2, CKAP4, CKMT1B, CLCA2, CLDN4, CLDND1, CLUH, CMIP, CMTM4, CNN2, CNOT12, COL12A1, COL16A1, COL1A1, COL1A2, COL3A1, COL5A1, COL5A2, COL6A2, COL6A3, COL7A1, COQ5, COQ8A, CPE, CPEB4, CPNE7, CRAMP1, CRAT, CREB3L2, CREBBP, CROT, CRY1, CRYM, CSF1, CSGALNACT1, CSK, CSNK1D, CST3, CST4, CTNNBIP1, CTSK, CTSO, CXCR4, CYTH3, D2HGDH, DAD1, DAP, DBNL, DCTN4, DDI2, DDIT3, DDIT4, DDX11, DDX46, DDX51, DDX54, DEFB1, DENND4B, DHX29, DHX37, DIO1, DIO2, DKK1, DLG5, DLGAP4, DLGAP5, DLK1, DLL4, DNAAF5, DNAH11, DNAH8, DNAJC19, DNLZ, DNM1, DNTTIP2, DOCK6, DOCK9, DOHH, DOP1A, DRD1, DSC2, DTL, DTNA, DUSP1, DUSP10, DUSP19, DUSP4, DUSP6, DUT, DVL1, DYNC1I2, E2F1, E2F2, EBF1, EDN1, EEF2, EEIG1, EEPD1, EFHD1, EFNA1, EFR3A, EHBP1L1, EHD2, EIF3B, EIF4A3, EIF5A, EML2, EMP1, EN2, ENC1, ENPP4, EP400, EPAS1, EPB41L1, EPB41L3, EPHA4, EPM2AIP1, EPN1, EPS8L1, ERBB4, EREG, ERRFI1, EXOSC5, EXT1, FA2H, FAM120A, FAM13A, FAM222A, FAM229A, FASN, FBLN2, FBLN7, FBRS, FBRSL1, FBXL17, FBXL18, FBXO31, FBXO4, FDFT1, FEN1, FERMT1, FGF1, FGFR1, FGFR4, FHIP2B, FHOD1, FIBIN, FKRP, FLNA, FLNC, FLRT3, FMNL3, FMO5, FMR1, FN1, FNBP1L, FNDC4, FOSB, FOXC1, FOXD1, FOXG1, FOXK1, FOXN2, FOXRED2, FRRS1, FSTL1, FUT1, FZD2, G2E3, GAA, GALNT10, GALNT17, GALNT18, GAS1, GAS2L3, GATAD2B, GBP2, GCNT1, GDF15, GGN, GIGYF2, GIN1, GJA1, GLI3, GLP1R, GLUL, GNA11, GNA12, GNAI2, GNRHR, GPAA1, GPATCH2L, GPC3, GPR153, GPR176, GPRIN1, GPT2, GPX3, GRAMD1B, GREM1, GRIA4, GRIK2, GRIK3, GSDMD, GSK3A, GSTM5, HAGH, HAP1, HAUS7, HAX1, HBEGF, HBS1L, HCFC1, HDAC5, HEG1, HELZ2, HES1, HGS, HIC1, HIP1R, HIPK2, HIRA, HMGCR, HMMR, HPCAL1, HR, HSD17B4, HSDL2, HSPA13, HSPA2, HSPB1, HSPG2, HTRA3, ID2, IDH1, IDS, IFFO1, IFI27, IFI30, IGFBP2, IGFBP4, IGFBP7, IK, IMPDH2, INF2, INHBB, INSYN1, INTS1, INTS12, INTS6L, IPO4, IPO9, IQSEC1, IRAK1, IRS2, ISYNA1, ITGA3, ITGA5, ITGA7, ITGB4, ITGB5, ITPR3, JMJD1C, JUN, KANK2, KCND2, KCNJ12, KCNJ3, KCNN4, KDM2B, KHSRP, KIDINS220, KIF13B, KIF15, KIF26A, KIF26B, KIFAP3, KIFC2, KIRREL1, KLF6, KLF9, KLHL13, KLHL2, KLHL21, KLHL26, KLHL3, KMT5B, KNSTRN, KRIT1, KSR2, KYNU, LAMA5, LAP3, LBR, LDAF1, LENG8, LEPR, LHFPL6, LIG1, LIX1L, LLGL2, LMBRD1, LMNA, LMO3, LMX1B, LOXL1, LPAR1, LPCAT1, LPL, LRATD1, LRCH4, LRIT3, LRP1, LRP10, LTN1, LURAP1L, LYSMD3, LYZ, LZTR1, MAFB, MAL, MAN2A2, MAP3K20, MAP3K6, MCAM, MCM2, MCM3, MCM5, MCM6, MCOLN3, MDFI, MDK, MECOM, MECP2, MED23, MEDAG, METTL18, MIA2, MICAL2, MICALL2, MIER3, MINK1, MISP, MLLT6, MLXIP, MMADHC, MMP14, MMP17, MMP2, MNAT1, MNT, MROH6, MRPL13, MRPL47, MSMO1, MSN, MSTN, MSX2, MT1X, MT2A, MTCL1, MTCL2, MUC2, MYBBP1A, MYC, MYCL, MYCN, MYH14, MYL9, MYO1C, MYO1E, MYO9B, MYOF, N4BP2L2, NACC2, NAPRT, NAT1, NAV3, NBEAL2, NCAM1, NCCRP1, NCDN, NCEH1, NCOR2, NDC80, NDUFA3, NDUFB4, NECTIN1, NEDD4, NEK9, NFIC, NFIX, NGFR, NHERF2, NHSL3, NIBAN2, NISCH, NKD1, NLE1, NLGN2, NMD3, NOC2L, NOL6, NOLC1, NOP56, NOTCH1, NPC1L1, NPR2, NR0B2, NR1D2, NRG1, NRN1, NSG1, NUCB1, NUF2, NUP210, NXN, OBSL1, ODC1, OFD1, OGT, OLFML2B, ORC4, OSBPL5, OSCP1, OSR2, OSTM1, OTOP3, OXCT1, P3H3, P4HA3, PABPC1, PABPC3, PACS1, PAK6, PARM1, PCBP1, PCBP2, PCCA, PCDH7, PCDHGC3, PCK1, PCNX4, PDE1B, PDGFRA, PDK4, PDXK, PDZD8, PDZRN3, PEA15, PELP1, PER1, PEX5, PEX6, PFAS, PFKL, PFKP, PGM2L1, PGM5, PGR, PHC1, PIEZO1, PIK3C3, PIK3R1, PIK3R3, PIM1, PITPNM3, PKM, PKMYT1, PKP3, PLAAT3, PLCB3, PLCE1, PLEC, PLEKHF2, PLIN1, PLK2, PLXNA3, PLXND1, PMEPA1, PNPLA3, PNPLA8, POFUT1, POLD1, POLE, POLG, POLR1E, POLR2A, POSTN, PPARA, PPFIA2, PPIE, PPM1G, PPM1K, PPP1R37, PPP2R5A, PPP2R5B, PPP3R1, PPWD1, PRKACA, PRKAR2B, PRPS2, PRRC2B, PRRX1, PRSS23, PRXL2A, PSD4, PSENEN, PTBP1, PTBP2, PTGFRN, PTHLH, PTK6, PTPDC1, PTPN23, PTPN5, PTPRJ, PTPRN2, PXDC1, PXN, QPRT, RAB11FIP3, RAB2B, RAB31, RAB40C, RABAC1, RAD51, RAD52, RAI1, RAP1GAP, RAPGEF3, RASA3, RASAL1, RASD1, RASGEF1A, RAVER1, RB1CC1, RBIS, RBM10, RBM14, RBM20, RCBTB2, RECQL4, REG4, RFX1, RGS14, RGS16, RHOB, RHOBTB2, RHOT2, RHPN1, RIMOC1, RIT1, RMI2, RND3, RNF10, RNF128, RNF19A, RNF19B, RNF213, RNF43, RNF44, RNPEPL1, ROR2, RP2, RPA1, RPL10L, RPL22L1, RPS6KA2, RRM2, RSF1, RUNX1T1, RUSC2, SACK1H, SAMD1, SAR1B, SARM1, SATB2, SCAF1, SCGB2A2, SCGN, SCN8A, SCN9A, SCRIB, SCYL3, SDCCAG8, SDK1, SEC11C, SEC16A, SELENON, SELENOP, SEMA3A, SEMA3E, SENP7, SETD1B, SF1, SFRP2, SGSM3, SH3BGR, SH3BP1, SH3PXD2A, SIK3, SIPA1L3, SKI, SLC10A7, SLC19A2, SLC25A25, SLC31A2, SLC38A2, SLC44A5, SLC45A3, SLC6A11, SLC6A14, SLC6A8, SLC7A1, SLC7A11, SLC9A2, SLITRK6, SMAD3, SMG6, SMG8, SMPD3, SNAPC3, SNX27, SOCS3, SOX9, SPIN4, SPOCK3, SPON1, SPOUT1, SPPL2B, SPRY1, SPRY4, SPSB3, SPTBN2, SQOR, SRC, SRCAP, SRP14, SRRM2, SSBP4, SSH1, STAB1, STARD4, STAT5A, STEAP4, STK35, SULF1, SUPT5H, SYNPO2L, SYTL4, TACSTD2, TAF1A, TANC2, TARS1, TBC1D10B, TBC1D31, TBCE, TBK1, TBL3, TBX15, TBX3, TC2N, TCF4, TCN1, TEAD1, TEFM, TELO2, TENT5A, TENT5C, TET3, TFDP1, TFEB, TFF1, TGFBRAP1, TGIF1, THAP12, THAP6, THBS2, THOP1, THRA, THUMPD1, TIMP2, TIMP3, TIPARP, TLE3, TLN1, TLN2, TM4SF1, TMCO1, TMEM132A, TMEM201, TMEM259, TMEM39A, TMEM54, TNFRSF11B, TNFRSF21, TNFSF15, TNIK, TNPO2, TNRC18, TNRC6C, TOM1L2, TONSL, TP53INP1, TP63, TPPP3, TRAPPC6B, TRIB1, TRIM14, TRIM28, TRIM59, TRIOBP, TRIP11, TRPA1, TRPM4, TRPS1, TSC2, TSHZ3, TSKU, TSLIG1, TSPAN3, TSTD2, TTC7A, TTK, TUBB4B, TUT7, TXLNA, TYMS, TYRO3, UBN1, UBR2, UCP2, UFSP2, UHRF1, ULK1, UNG, UPF1, UPP1, USP36, USP54, VAPB, VAV2, VAV3, VCAN, VDR, VEGFA, VIM, VMP1, VPS45, VPS50, VSIG2, VSTM2L, WARS1, WASF2, WDR26, WDR53, WDR75, WDR77, WDR90, WIZ, WNK1, WNK2, WNT5B, WNT7B, WRNIP1, WWC3, XRCC3, YIPF1, YPEL3, ZBTB20, ZBTB21, ZBTB7A, ZCCHC14, ZFAND1, ZFHX3, ZFHX4, ZFP14, ZMIZ1, ZMIZ2, ZMYND8, ZNF100, ZNF107, ZNF117, ZNF124, ZNF138, ZNF140, ZNF146, ZNF154, ZNF217, ZNF24, ZNF260, ZNF267, ZNF292, ZNF354A, ZNF367, ZNF395, ZNF429, ZNF43, ZNF443, ZNF484, ZNF503, ZNF506, ZNF518B, ZNF525, ZNF570, ZNF611, ZNF615, ZNF638, ZNF675, ZNF678, ZNF680, ZNF700, ZNF766, ZNF784, ZNF791, ZNF808, ZNF823, ZNF836, ZNF879, ZNF91
Column: pnas.1717800115.sd03.xlsx-Lapatinib_vs_Tat-Beclin_1-Genes

Paper: PMC5910832
